Paper: PMC13746902
Gene lists read by software from the paper's tables and supplementary files (Rummagene). Names were converted to human gene symbols, whatever the organism studied; row order is not kept.

Column: v1.xml-Table_2-Immune_Factors
Genes (13): CCL2, CCL3, CCL4, CCL5, CXCL10, CXCL11, CXCL12, CXCL9, IFNG, IL10, IL12A, IL6, TNF

Column: v1.xml-Table_4-TF
Genes (37): ARNT, ATF2, CLOCK, E2F3, E2F7, EBF1, EGR1, ELK4, ERG, ESR1, FLI1, FOSL1, GATA1, KDM5B, KLF5, KLF9, MAX, MAZ, MEF2A, MXI1, MYB, NRF1, POU2F1, POU2F2, RBPJ, REST, RUNX1, SP4, SPI1, SRF, STAT4, TAL1, TCF12, TEAD4, TFAP2C, ZBTB7A, ZNF263
